Paper: PMC11929041
Source: Rummagene, which extracts columns of genes from supplementary tables. Genes are given as human symbols even where the study used another organism, and not in the table's order.

Column: FSB2-39-e70484-s003.docx-2-Gens_symbol
Genes (32): ABCA1, ABCB1, ABCG5, ACAT1, ACAT2, CYP51A1, DHCR24, DHCR7, EBP, FDFT1, FDX1, GGPS1, HMGCR, HMGCS1, HSD17B7, IDI1, INSIG1, LCAT, LDLR, LDLRAP1, MVK, MYLIP, NPC1L1, NR1H2, NSDHL, PCSK9, PPARA, PPARG, SC5D, SOAT1, SQLE, TM7SF2
